Paper: PMC11102130
Source: Rummagene, which extracts columns of genes from supplementary tables. Genes are given as human symbols even where the study used another organism, and not in the table's order.

Column: 12866_2024_3293_MOESM1_ESM.pdf-2-Isolate_code
Genes (27): KRT1, KRT10, KRT14, KRT15, KRT16, KRT17, KRT18, KRT19, KRT20, KRT23, KRT24, KRT25, KRT26, KRT27, KRT3, KRT31, KRT32, KRT34, KRT36, KRT37, KRT38, KRT39, KRT4, KRT40, KRT5, KRT7, KRT9
